Paper: PMC12898505
Source: Rummagene, which extracts columns of genes from supplementary tables. Genes are given as human symbols even where the study used another organism, and not in the table's order.

Column: ijms-27-01319.nxml-Table_1-Target_Genes_and_Their_Protein_Products
Genes (11): BCL2L11, BCL6, BNIP3, DDB1, DEPP1, G6PC1, MAP1LC3A, PCK1, SESN3, TNFSF10, TXN

Column: ijms-27-01319.nxml-Table_1-Unnamed_4
Genes (27): ACOX1, AKR7A2, ALDH3A1, BID, CASP3, CASP7, CBR1, EPHX1, FKBP5, GCLC, GCLM, GPX2, HERPUD1, HMOX1, LIPH, NQO1, NRF1, RAD51, SAT1, SCARB1, SLC7A11, SOD1, SRXN1, TFAM, TP53BP1, TXNRD1, UGT1A1
